Source: Rummagene, which extracts columns of genes from supplementary tables. Genes are given as human symbols even where the study used another organism, and not in the table's order.

Genes (12): PLAC8 C9 BBS9 C4A C7 C5 C3 C6 SUPT20H TBL1XR1 C2 C12orf57
Column: ijerph-16-01142.nxml--Question_Number
Caption: analysis. The research dimension scale is shown as follow Table 12, Table 13 and **Table 14**  Satisfaction with medical service resultsC1C2C3C4C5C6C7C8C9C10C11C12C13C14C15C16C17C18C19C20C21

Paper: PMC6479788
